Paper: PMC11009313 (part 3 of 3)
Gene lists read by software from the paper's tables and supplementary files (Rummagene). Names were converted to human gene symbols, whatever the organism studied; row order is not kept.

Column: 41467_2024_47253_MOESM8_ESM.xlsx-RO-Unnamed_2
Genes (1424): AAAS AADAT AAMDC ABCA1 ABCA2 ABCC8 ABCD4 ABHD11 ABHD18 ABHD3 ABI1 ABI2 ABI3BP ABLIM2 ABTB1 ACAA1 ACAD11 ACADVL ACAP3 ACBD4 ACER3 ACIN1 ACSF3 ACTL6A ACTN2 ACTN4 ACTR1B ACTR6 ACY1 ADAM10 ADAM15 ADAM8 ADAM9 ADARB1 ADGRB2 ADK AFTPH AGAP1 AGER AGO1 AGPAT3 AGPAT5 AHI1 AIFM1 AIFM3 AK8 AKAP9 AKR1C1 AKR1C2 AKT2 ALG8 ALKBH8 AMPD2 AMPD3 AMT ANAPC5 ANAPC7 ANK3 ANKMY1 ANKRA2 ANKRD10 ANKRD11 ANKRD16 ANKRD24 ANKRD26 ANKRD54 ANKRD6 ANO7 ANXA6 AP1G2 AP1S2 AP1S3 AP2A2 AP4M1 APBB2 APBB3 APLP1 APP ARAP1 ARAP3 ARB2A ARFGAP1 ARFGAP2 ARFGEF2 ARFIP1 ARHGAP17 ARHGAP39 ARHGAP5 ARHGEF1 ARHGEF12 ARHGEF17 ARHGEF2 ARHGEF28 ARHGEF40 ARID1B ARL13B ARMCX2 ARMCX4 ARMH1 ARMH3 ARMH4 ARPC4-TTLL3 ARSA ARSJ ARVCF AS3MT ASAP2 ASB13 ASGR1 ATG10 ATG13 ATG4A ATG4B ATG7 ATL2 ATP11C ATP2B1 ATP6AP2 ATP7A ATP9B ATPAF1 ATRX ATXN2 AUP1 AZIN1 AZIN2 B4GALNT4 B9D1 BAG6 BAIAP2L2 BAP1 BAZ2B BBS2 BBS9 BCAS3 BCAS4 BCAT2 BCL9L BCO2 BICD1 BIN1 BLTP1 BLTP3A BOD1L1 BORCS8-MEF2B BPTF BRD10 BRD2 BRI3 BSG BTBD10 BTN3A2 C10orf143 C11orf65 C12orf75 C18orf54 C1QTNF6 C20orf96 C2CD5 C2orf15 C2orf92 C4A C6orf136 C8orf58 CA9 CAB39L CABLES1 CACNA1A CACNA1G CACNB2 CADM4 CALM2 CAMK1 CAMK2D CAMK2G CAMKK1 CAPN10 CAPS2 CAPZB CARD19 CARF CARMIL3 CASK CATSPERG CBX3 CC2D1B CC2D2A CCAR1 CCDC136 CCDC159 CCDC171 CCDC34 CCDC40 CCDC51 CCDC57 CCDC74A CCDC82 CCM2 CCNYL1 CD46 CD47 CD99L2 CDC14B CDC26 CDC42BPA CDHR3 CDK10 CDK19 CDK20 CDK7 CDKL5 CDO1 CDPF1 CEP120 CEP126 CEP20 CEP290 CEP70 CEP95 CFAP119 CFAP144 CFAP221 CFAP96 CGREF1 CHAC2 CHD2 CHD6 CHD9 CHGA CHID1 CHMP2A CHPF2 CHPT1 CHRNB4 CHTF8 CIAO2A CIB2 CIT CLASP1 CLCC1 CLCN2 CLCN5 CLHC1 CLIP1 CLMB CLMN CLN3 CLTA CMC2 CNBP CNIH1 CNKSR1 CNOT8 COA1 COA8 COG3 COG7 COL11A2 COL13A1 COL16A1 COL25A1 COL4A5 COL5A2 COL6A2 COL9A1 COMMD3 COMMD4 COPE COQ5 CORO6 CP CPSF1 CPT1B CPT1C CPT2 CRB1 CRB2 CREM CRIM1 CRYBG3 CSE1L CSNK1D CSNK2A2 CTBS CTNNAL1 CTSL CTTN CUL5 CUL9 CUTA CUX2 CXXC1 CYB5R2 CYP2D7 CYRIB DAB2 DAG1 DAPK1 DBF4 DBF4B DCAF6 DCAF8 DCLRE1C DCP2 DCTN3 DDB1 DDR2 DDX18 DDX46 DDX52 DENND1A DENND2B DENND5A DENND6B DESI2 DGCR6L DGUOK DHPS DHRS11 DHRS4 DHRS4L2 DHRS7 DHRSX DHX30 DHX35 DIXDC1 DLG1 DLG4 DMAP1 DMXL2 DNAAF11 DNAI7 DNHD1 DNM2 DOCK3 DOCK4 DOCK7 DOT1L DPF3 DPM2 DPP4 DPP8 DPY19L2 DPY19L3 DPY30 DRAM2 DRC10 DRC12 DRC9 DSE DSN1 DTNB DTYMK DUSP15 DXO DYNC2I2 DZANK1 ECT2 EDEM2 EDRF1 EEF1D EFCAB12 EFEMP1 EFEMP2 EFTUD2 EIF2AK3 EIF2D EIF3E EIF4A1 EIF4G1 EIF4G3 EIF5 ELMO2 ELMOD3 ELN ELP2 ELP3 EMC1 EME2 EMILIN1 EML4 EML5 EML6 ENC1 ENKD1 ENO1 ENOSF1 ENTPD6 EP400 EPB41 EPB41L1 EPB41L2 EPHA2 EPS15 ERBIN ERCC1 ERCC8 ERMARD ERP29 ERVK3-1 ESYT1 ETFDH EVI5L EXD2 EXO5 EXOC7 EXOSC2 EXOSC8 EYA1 EYA2 F7 FAHD2A FAIM FAM114A1 FAM120AOS FAM120B FAM135A FAM13B FAM149B1 FAM168A FAM219B FAM221A FAM227B FAM228B FAM76B FAN1 FANCG FANK1 FARSB FASTK FBRS FBXL19 FBXO4 FBXO7 FBXW5 FBXW9 FCHSD1 FDPS FERMT2 FERRY3 FHIT FHOD3 FIBP FIRRM FKBP10 FKBP7 FLCN FLII FLNA FLNB FLNC FLOT1 FLOT2 FMNL3 FMR1 FNBP1L FREM1 FRMD5 FUCA2 FXYD1 GAB1 GAD1 GALE GALNT11 GALT GAPVD1 GATAD2A GCDH GCFC2 GDPD2 GDPD5 GGA2 GGCX GGT7 GIGYF2 GINM1 GIT2 GLMP GMPR2 GNB1 GNE GNPAT GNPDA2 GOLGA2 GOLIM4 GOSR2 GPR180 GPR61 GRAMD1A GRAMD1B GRB10 GRIA2 GRIK2 GRIK4 GRK4 GRK5 GSN GSTM4 GTF3A GTPBP3 GUK1 GULP1 GUSB HAUS2 HCFC1R1 HDAC10 HDAC11 HDAC5 HDAC7 HECTD1 HERC4 HEXA HEXD HGH1 HIP1R HIPK1 HIPK3 HLA-DMA HM13 HMG20B HMGCL HMGN2 HNRNPA1 HNRNPA2B1 HNRNPF HNRNPM HR HS1BP3 HSD17B14 HSDL2 HSF4 HSPBP1 HTT HYCC1 IBTK ICE2 IDE IDH3A IDH3B IDS IDUA IFT172 IFT22 IFT88 IGFLR1 IGSF9B IL18BP IL6ST ILDR2 ILK IMPDH1 INF2 ING4 INO80C INO80E INPP5B INTS11 INTS13 INTS2 INVS IQSEC2 IREB2 IRF2 IRF9 ITGA7 ITGAE ITM2A ITPRID2 ITSN1 IVD IZUMO4 JAG2 JMJD1C KANSL3 KATNAL1 KATNBL1 KATNIP KCNAB3 KCNMA1 KDM1A KDM4B KDM5C KDM8 KHK KHSRP KIAA0319L KIAA1328 KIF12 KIF13A KIF21A KIF27 KIFC3 KLC1 KLC4 KLHDC1 KMT5B KRIT1 KSR1 KTN1 L3HYPDH LAMP2 LBHD1 LCN12 LDAH LDHA LEF1 LETM2 LETMD1 LGMN LHPP LIAS LIG1 LMTK1 LMTK3 LPIN1 LPXN LRCH3 LRCH4 LRP2BP LRP8 LRRC23 LRRC40 LRRC41 LRRC46 LRSAM1 LSM14B LSM8 LSS LTBP3 LTBP4 LYST MACROH2A1 MADD MAGI2 MAK MALT1 MAMDC4 MAN2B1 MAN2C1 MANEAL MAP2 MAP2K2 MAP3K4 MAP4K1 MAP4K3 MAP7 MAPK12 MAPK15 MAPKAP1 MAPRE3 MARCHF3 MARF1 MARK3 MAST1 MAT2A MATCAP1 MATCAP2 MATN2 MATR3 MAZ MBD1 MBNL2 MCCC2 MCF2L MCF2L2 MDH2 MDP1 ME2 ME3 MEAF6 MECR MED12L MED13L MED20 MED22 MEGF11 METTL23 METTL3 MFAP3L MFF MFGE8 MFSD8 MGA MGAT5B MGLL MGME1 MICAL1 MIER1 MINDY3 MIS12 MITF MKRN3 MLEC MLH1 MLLT1 MLLT10 MLX MLXIP MMP24 MMS19 MNMIP1 MOB2 MON1B MORF4L2 MORN1 MPI MPPE1 MPRIP MPV17 MPZL1 MRI1 MRPL19 MRPL43 MRPS10 MRPS11 MRPS35 MSH5 MSI1 MSMO1 MSTO1 MT1X MTA1 MTCH2 MTDH MTF2 MTHFD2 MTIF2 MTMR1 MTMR3 MTOR MTRF1 MTRFR MTX1 MUTYH MVD MXRA7 MYBBP1A MYLK MYO10 MYO15B MYO18A MYO6 MYO7A MYO9A MYO9B MZF1 NAA16 NADK NAGK NAGLU NAPB NAPRT NAT9 NAV2 NBN NBPF15 NBPF9 NCAM1 NCAPD3 NCKAP1 NCKAP5L NCOR2 NDE1 NDEL1 NDUFA10 NDUFB10 NDUFB5 NDUFC1 NDUFS2 NDUFS4 NDUFV1 NDUFV2 NEDD1 NEDD4L NEMF NEO1 NEURL4 NFASC NFAT5 NFE2L1 NFU1 NHS NISCH NIT2 NKAIN4 NME5 NMRAL1 NNT NOL11 NOL3 NONO NOP14 NOVA1 NPDC1 NPEPPS NPHP4 NPM1 NPM2 NPR2 NPRL3 NQO2 NR1H3 NR4A1 NRDC NRXN2 NSD2 NSMF NT5C2 NUDT22 NUDT5 NUMA1 NUP133 NUP35 NUP42 NUP54 NUP85 NVL NWD1 NXNL2 OARD1 OAZ1 OBI1 OBSCN OBSL1 OCEL1 ODAD4 ODF2 OGDH OPHN1 ORC2 OSBP2 OSBPL9 OTULIN P2RX4 P3H3 PABPC1L PABPN1 PACSIN2 PADI2 PAFAH2 PAK4 PALM PARN PAX8 PAXX PC PCBP2 PCBP3 PCBP4 PCLO PDCD11 PDCD2L PDCD4 PDE1C PDE6B PDE7A PDIA2 PDIA5 PDLIM3 PDLIM5 PDLIM7 PDZD2 PDZD4 PEBP4 PEDS1-UBE2V1 PER1 PFAS PGAP2 PHB2 PHF2 PHKG2 PHLDB1 PHOSPHO2 PHRF1 PHYHD1 PI4KB PICALM PICK1 PIEZO1 PIGB PIGC PIGS PIGT PIK3C2A PIK3C2B PILRB PIP4K2C PITPNB PITPNC1 PKD1 PKDCC PKIG PKM PKN2 PLCB4 PLCD4 PLCG1 PLD3 PLEKHA5 PLEKHA6 PLEKHA7 PLEKHG2 PLPP1 PLPP5 PLSCR1 PLXNB1 PLXNB3 PMS1 PMS2 PNCK PNMA3 POC1B POLA1 POLB POLI POLL POM121C POMT2 PORCN POU2AF1 POU6F1 PPFIBP1 PPFIBP2 PPHLN1 PPIA PPOX PPP1R12B PPP1R21 PPP1R3E PPP2R3C PPP2R5C PPP5C PPWD1 PQBP1 PRDM5 PREB PREPL PRIMPOL PRKRA PROM1 PROM2 PRPF40A PRPF8 PRR13 PRR5L PSAP PSAT1 PSMC5 PSMG3 PTCD3 PTDSS2 PTK2 PTK2B PTMS PTP4A3 PTPN18 PTPRD PTPRF PTPRG PTRH1 PUM2 PUS1 QRSL1 QSOX2 QTMAN RAB18 RAB22A RAB24 RAB2B RAB34 RAB7A RABGAP1L RABGEF1 RABL2B RABL3 RACK1 RAD54L2 RALGAPA1 RALGAPB RALGPS1 RAN RANGRF RAP1GAP2 RAPH1 RARS2 RASSF4 RBM23 RBM5 RCOR3 RECQL4 REPIN1 RFFL RFLNA RFX1 RFX5 RGL2 RGS11 RHBDD2 RHBDF1 RHOJ RILP RIPK1 RLBP1 RMC1 RNF121 RNF130 RNF146 RNF181 RNF216 RNF4 RNFT1 ROBO3 RPAIN RPE RPGR RPL13A RPL41 RPLP1 RPP30 RPRD1A RPRD1B RPS14 RPS15 RPS16 RPS24 RPS3A RPS6 RPS6KA4 RPS6KA6 RPS6KB2 RPS6KC1 RREB1 RSKR RSPH1 RSPRY1 RSRC2 RTCA RTN2 RUFY2 RUSC2 RWDD1 RWDD2A S100A13 SACM1L SAFB2 SAMD11 SAMD4B SANBR SAXO4 SAXO6 SCAMP3 SCAP SCARB1 SCMH1 SCO2 SCRIB SCUBE3 SCYL1 SCYL3 SDCCAG8 SDF2 SEC14L2 SEC16A SEC23A SEC23IP SEC24B SEC31A SELENOW SEMA3B SEMA4C SEMA5A SEMA6C SEMA6D SENP5 SENP6 SEPTIN2 SEPTIN8 SERF2 SERP2 SERPINE2 SETX SFI1 SFXN1 SFXN5 SGPL1 SH2B1 SH3GLB2 SH3KBP1 SH3PXD2A SH3YL1 SHISA4 SHTN1 SIPA1L1 SKIC3 SKP2 SLAIN2 SLC12A4 SLC1A7 SLC22A17 SLC23A2 SLC25A12 SLC25A26 SLC25A29 SLC25A36 SLC29A3 SLC2A11 SLC2A8 SLC30A6 SLC35D4 SLC35E3 SLC37A3 SLC38A1 SLC38A10 SLC38A3 SLC38A5 SLC39A6 SLC45A4 SLC4A5 SLC50A1 SLC5A6 SLC66A1 SLC66A2 SLC6A9 SLC7A6 SLC8A1 SLC9D1 SLMAP SLX9 SMAP1 SMARCA1 SMARCD3 SMC2 SMG7 SMG9 SMN1 SMPD4 SMPDL3A SMTN SMYD2 SNAP91 SNF8 SNRPD2 SNRPE SNRPN SNX27 SNX4 SOCS7 SORBS1 SORL1 SOS1 SP110 SPACA9 SPAG1 SPAG8 SPAG9 SPATA6 SPEF2 SPEG SPG11 SPG7 SPIDR SPIN1 SPIRE1 SPIRE2 SPNS1 SPOCK3 SPPL2A SPTBN5 SRBD1 SRCIN1 SRGAP3 SRP9 SRPK1 SRRM1 SRRM3 SRSF10 SSR1 ST3GAL5 ST6GAL1 ST7L ST8SIA2 STAU2 STIM1 STK33 STK36 STK38 STRADA STX18 STX3 STYXL1 SUGP2 SUGT1 SULF1 SULT1A1 SUN1 SUPT3H SURF1 SUSD1 SVIL SWI5 SYNE1 SYNE2 SYNGR1 SYNRG TACC2 TADA2A TAF11 TAF1B TAF6L TAOK2 TARS2 TASOR2 TASP1 TATDN3 TBC1D15 TBC1D20 TBC1D5 TBCD TBCE TBCEL TBP TCEA2 TCEANC2 TCERG1 TCF25 TCF3 TCF7L2 TCTN1 TEAD1 TEAD3 TET1 TET2 TEX10 TEX2 TEX261 TFG TFPT THNSL2 TIAL1 TIMELESS TIMM50 TJP1 TLE2 TLK1 TM7SF2 TM7SF3 TMC6 TMEM117 TMEM120A TMEM120B TMEM129 TMEM14B TMEM18 TMEM184C TMEM201 TMEM205 TMEM231 TMEM255B TMEM63B TMEM67 TMEM98 TMPO TNC TNIK TNRC18 TOM1 TP53BP1 TP53I11 TPD52L2 TPM1 TPM4 TPRA1 TRAF5 TRAP1 TRAPPC3 TRAPPC4 TRIM16 TRIM2 TRIM26 TRIM69 TRIM9 TRIO TRIP11 TRIQK TRMT1 TRMT10B TRMT13 TRMT61B TRMU TRPC1 TRPC4AP TRPM3 TRPT1 TRRAP TSEN2 TSLIG3C TSPAN19 TSPAN9 TSPOAP1 TSPYL2 TTC21A TTC21B TTC31 TTLL4 TUBGCP3 TUBGCP5 TUFT1 TUT1 TUT7 TXNDC11 TYK2 U2AF2 UAP1 UBA3 UBA5 UBAP2 UBE2K UBE2V1 UBR7 UBXN11 UBXN6 UCKL1 UGGT2 ULK3 UNC13A UNK UNKL UPP1 UROS USP1 USP15 USP25 USP30 USP34 USP4 USP48 UTP11 VAC14 VANGL2 VAPB VASH2 VCAN VEGFA VEGFB VEZT VLDLR VMP1 VPS13B VPS13D VPS16 VPS26A VPS26B VPS33B VPS37A VPS39 VPS53 VPS9D1 WASF1 WASF3 WASHC1 WDPCP WDR17 WDR25 WDR27 WDR54 WDR62 WDR70 WDR75 WDR83 WDR90 WIPI2 WNK1 WNK2 WSB1 XPO4 YAF2 YPEL5 YTHDC2 ZBED11 ZBTB1 ZBTB25 ZBTB45 ZCCHC7 ZCRB1 ZCWPW1 ZFAND4 ZFP62 ZFP69 ZFX ZFYVE16 ZFYVE19 ZMAT3 ZMYM4 ZMYND11 ZMYND8 ZNF133 ZNF140 ZNF202 ZNF207 ZNF267 ZNF311 ZNF384 ZNF397 ZNF44 ZNF446 ZNF516 ZNF518A ZNF540 ZNF566 ZNF573 ZNF585A ZNF596 ZNF638 ZNF654 ZNF655 ZNF665 ZNF827 ZNF841 ZNF880 ZNG1E ZRANB2 ZSCAN21 ZSCAN30 ZSWIM8

Column: 41467_2024_47253_MOESM10_ESM.xlsx-iPSC_events-Unnamed_18
Genes (30): ABCA1 ACTA1 APOE ATP5F1B CCDC88B CER1 DDX21 EDNRB EIF5A FUS GRPR GSTP1 HDGFL2 HMGA1 HNRNPA3 HSP90B1 LRRC61 LTBP1 MT1E MT1F MT2A MYL6 MYOF NUCLEOLIN PTMA PTMS RPS15A STMN1 TGOLN2 TPT1

Column: 41467_2024_47253_MOESM10_ESM.xlsx-RO_events-Unnamed_16
Genes (90): AFP APOA1 APOA4 APOC3 AQP1 ATP1A2 BEST1 C7 CACNA1A CCDC13 CDH17 CLK1 COL6A6 COL8A1 CPNE4 CPS1 CTSF DDR2 DMBT1 DUSP4 ELN ENPP2 EPCAM FABP1 FOLH1 FOSB FTH1 GALNT13 GAPDH GDPD3 GPC6 GPNMB GPX3 GSTA1 GSTA2 HSP90AA1 IGF2 INPP5D ITGA2B KRT17 KRT18 KRT19 KRT8 LAYN LGALS4 LTBP1 MAP6 MT-ND5 MT1G MUC13 OC90 OLFM4 ONECUT1 PAX6 PCBP4 PCSK2 PDIA2 PMEL PMFBP1 PRL PYY RBM34 RBP2 RDH5 RELN RGR RP1L1 RPS2 S100A10 SERPINA1 SERPINA3 SERPINE3 SERPINF1 SFRP5 SLC6A13 SLC7A7 SST TF TFPI2 TIMP3 TNR TRH TRPM1 TRPM3 TSPAN8 TYRP1 UBC UNC119 WFIKKN2 YJEFN3

Column: 41467_2024_47253_MOESM10_ESM.xlsx-RPE_events-Unnamed_16
Genes (180): ABCC10 ACTN2 ADGRG1 ALDH1A1 ALDOA ALPK3 ARG2 ARHGAP28 ARHGEF16 ARL9 ARSI ATG16L2 ATP2A1 ATP2B2 BEST1 BEX1 BTG1 C16orf89 CAMK2B CAPN7 CCDC69 CCN1 CCN2 CD24 CDH1 CDHR5 CDK19 CHADL CHAT CHRNA1 CNN1 CNTN2 CNTN6 COL1A2 COL3A1 CP CPAMD8 CPVL CPZ CRISPLD1 CSRP1 CTSD CTSH CTSV DDX21 DENND2B DGKI DMD DPYSL3 DUSP4 EDIL3 EEF1A2 EGLN3 ELF3 ETS2 FABP3 FAM131C FAM135B FIBCD1 FMO2 FNDC1 FTH1 FUT8 GAL GAPDH GATA4 GDF15 GLIPR1 GRIK4 HENMT1 HEPACAM HERC2 HHATL HILPDA HMGXB4 HSD17B2 HSP90B1 HSPH1 IGFBP2 IGFBP3 KCNN4 KIF12 KISS1R KRT19 LIMCH1 LRP8 LRRN1 LTBP1 MELTF MLPH MMP2 MOCS1 MT-ND1 MT-ND2 MT-ND6 MT1E MT1F MT1M MT1X MT2A MXI1 MXRA5 MXRA8 MYH3 MYOD1 MYOM1 NDRG1 NOL3 NPIPB13 NR4A2 NTRK2 NUCB1 NXPH4 OXTR PABPC1 PAQR5 PDE4A PERM1 PIP5K1B PIP5K1C PLD3 PLK2 PLPP4 PLXND1 PNCK PPP1R1B PPP3CB PRSS23 PTGDS PTMA PTMS RELN RPL17 RYR1 SCGB3A1 SCN5A SERPINE1 SERPINE3 SERPINF1 SH2B2 SLC13A4 SLC2A3 SLC35F5 SLC5A3 SLC6A20 SLC9A3 SLC9A5 SLCO4A1 SMIM39 SPARC SRP19 STC2 STK17A STK36 STX4 SYN3 TAGLN TGM2 THBS1 THBS2 THY1 TIMP3 TLN2 TMEM151A TMEM234 TNFRSF14 TPM3 TPP1 TRA2A TRDN TRIM47 TRPC4 TYRP1 UBB UBC UPK3B VEPH1 ZIC2 ZNF528 ZNF83

Column: 41467_2024_47253_MOESM10_ESM.xlsx-KiO_events-Unnamed_20
Genes (52): ABCA1 ACACB ALX4 ARSG CCDC73 CCDC88B COX7A1 CTSF EIF2S3 ELAVL4 ERN1 FABP7 FADS1 FXYD7 GREM2 H1-0 IGFN1 ITGA7 LAMP3 LDHB LRRC61 LTBP1 MANEAL MAP2 MFNG MT-CO2 MUSTN1 MYL6 NEUROD1 NOTUM NUPR1 PDE11A PPP1R17 PRDM8 PRSS16 PTMA PTMS RBL1 RPL10A RPL13A RPL4 RPS2 RYR3 SEPTIN4 SGK3 TENM2 TMEM176A TMEM176B TSPAN3 TUBA1A UBC VXN

Column: 41467_2024_47253_MOESM13_ESM.xlsx-RO_prot_RNA-Gene_names
Genes (158): A2M ABCA12 ACSS3 ACTN1 ADAMTSL1 AEBP1 AHNAK ALDH1A1 ALDH1A3 ANGPTL4 ANXA1 ANXA11 ANXA5 ANXA6 APOBEC3C APOE AQP1 ARHGDIA ARPC1B ATP1A2 B2M BAG3 BGN BST2 C1QTNF5 C3 C7 CAPG CAPNS1 CAST CBR1 CBR3 CDKN1B CEACAM6 CEACAM7 CFI CMBL COL12A1 COL14A1 COL15A1 COL1A1 COL1A2 COL3A1 COL4A2 COL5A2 COL6A2 COL6A3 CPM CPNE4 CPQ CPVL CRTAP CRYAB CSF3R CST3 DCN DES EGFR EMILIN1 ENDOD1 ESYT1 F3 FABP5 FAP FBLN1 FBXO2 FDXR FLNA FLNB FLNC FMOD FN1 FTH1 GDPD5 GFAP GLS2 GNG12 GNS GPC6 GPNMB HEXB HLA-A HMGN1 HSD17B2 HSDL2 HSPB1 HSPG2 ICAM1 IGFBP3 IGFBP7 IKBIP IMPDH1 ITGB4 JAM2 KCTD12 KRT19 LAMA5 LAMC1 LGALS1 LGALS3 LIPA LMNA LRRC17 LUM LXN MATN2 MDK MGP MGST1 MMP14 MRC2 MTARC2 MYOF NAGLU NID2 NIPSNAP3A OLFML1 OLFML3 P4HA2 PDLIM3 PI15 PLEC POSTN PRCP PRKG1 PRPH PRSS56 PTPRZ1 RRBP1 S100A10 S100A11 S100B SBSPON SCARF2 SELENBP1 SEPTIN10 SERPINE2 SERPINH1 SIAE SLC4A4 SMIM22 SNAP23 SPARC SRPX SRPX2 STOM TAGLN TGFBI TGM2 TLE3 TNC TPM1 TPM4 TPPP3 TRIM4 VCAN VCL WLS

Column: 41467_2024_47253_MOESM13_ESM.xlsx-RO_prot_RNA-GeneID
Genes (159): A2M ABCA12 ACSS3 ACTN1 ADAMTSL1 AEBP1 AHNAK ALDH1A1 ALDH1A3 ANGPTL4 ANXA1 ANXA11 ANXA5 ANXA6 APOBEC3C APOE AQP1 ARHGDIA ARPC1B ATP1A2 B2M BAG3 BGN BST2 C1QTNF5 C3 C7 CAPG CAPNS1 CAST CBR1 CBR3 CDKN1B CEACAM6 CEACAM7 CFI CMBL COL12A1 COL14A1 COL15A1 COL1A1 COL1A2 COL3A1 COL4A2 COL5A2 COL6A2 COL6A3 CPM CPNE4 CPQ CPVL CRTAP CRYAB CSF3R CST3 DCN DES EGFR EMILIN1 ENDOD1 ESYT1 F3 FABP5 FAP FBLN1 FBXO2 FDXR FLNA FLNB FLNC FMOD FN1 FTH1 GDPD5 GFAP GLS2 GNG12 GNS GPC6 GPNMB HEXB HLA-A HMGN1 HSD17B2 HSDL2 HSPB1 HSPG2 ICAM1 IGFBP3 IGFBP7 IKBIP IMPDH1 ITGB4 JAM2 KCTD12 KRT19 LAMA5 LAMC1 LGALS1 LGALS3 LIPA LMNA LRRC17 LUM LXN MATN2 MDK MGP MGST1 MMP14 MRC2 MTARC2 MYOF NAGLU NFIA NID2 NIPSNAP3A OLFML1 OLFML3 P4HA2 PDLIM3 PI15 PLEC POSTN PRCP PRKG1 PRPH PRSS56 PTPRZ1 RRBP1 S100A10 S100A11 S100B SBSPON SCARF2 SELENBP1 SEPTIN10 SERPINE2 SERPINH1 SIAE SLC4A4 SMIM22 SNAP23 SPARC SRPX SRPX2 STOM TAGLN TGFBI TGM2 TLE3 TNC TPM1 TPM4 TPPP3 TRIM4 VCAN VCL WLS

Column: 41467_2024_47253_MOESM13_ESM.xlsx-RPE_prot_RNA-Gene_names; 41467_2024_47253_MOESM13_ESM.xlsx-RPE_prot_RNA-GeneID
Genes (37): AK1 AKR1B1 ANP32B APRT ATOX1 BOLA2 CAPNS1 CHCHD5 CYB5R2 CYP1B1 DCTN3 DPCD DUSP23 FAM169A GPNMB GSTP1 LAMA1 MAD1L1 MGMT NME1 NME2 NSFL1C NUBP2 PARK7 PDLIM4 PFDN5 PGLS PRDX1 PRDX2 RPS25 SGTA SH3BGRL3 SOD1 SPAG7 TALDO1 TPPP3 TUBB4B
